Gene lists read by software from the paper's tables and supplementary files (Rummagene). Names were converted to human gene symbols, whatever the organism studied; row order is not kept.

Genes (9): MMP12, MMP28, MMP9, MMP13, MMP2, HPRT1, MMP14, TIMP2, TIMP1
Column: mmc3.doc-0-Gene
Caption: Supplementary Table S2Quantitative reverse transcription (qRT)-PCR primers used in this study

Paper: PMC4079936
